Paper: PMC6831511
Gene lists read by software from the paper's tables and supplementary files (Rummagene). Names were converted to human gene symbols, whatever the organism studied; row order is not kept.

Column: 41436_2019_563_MOESM2_ESM.xls-Clinical_validity_of_HL_genes-Hearing_Loss_and_Related_Disorders_Genes
Caption: an uncertain significance classification, adding unnecessary ambiguity to a NBHS test result. Supplemental Table **4**  Supplementary Table4
Genes (83): PAX3, ATP6V1B1, LRTOMT, CEACAM16, POU4F3, OTOGL, MYO3A, TIMM8A, SNAI2, CIB2, MSRB3, MYO7A, ESPN, USH1G, COCH, LHFPL5, KARS1, MARVELD2, MYO6, GPSM2, CCDC50, GRXCR1, P2RX2, DIABLO, CLRN1, RDX, EYA1, GIPC3, EDN3, WFS1, OTOG, TMC1, SERPINB6, BSND, SLITRK6, DIAPH1, LOXHD1, GRHL2, STRC, KCNQ4, GJB2, TMIE, HARS2, MYH14, EDNRB, HGF, TBC1D24, KCNQ1, CISD2, OTOA, COL11A2, SLC26A4, EYA4, SOX10, TRIOBP, ESRRB, BCS1L, TMPRSS3, ILDR1, MYH9, SYNE4, TECTA, ACTG1, HARS1, OTOF, MYO15A, TPRN, USH1C, CLPP, LARS2, CLDN14, CDH23, PCDH15, POU3F4, TSPEAR, HSD17B4, SIX1, KCNE1, CACNA1D, MITF, PRPS1, USH2A, SMPX
